Source: Rummagene, which extracts columns of genes from supplementary tables. Genes are given as human symbols even where the study used another organism, and not in the table's order.

Genes (13): SHOC2, RIT1, MAP2K1, SOS1, LZTR1, SPRED1, NRAS, KRAS, CBL, BRAF, NF1, HRAS, RAF1
Column: v1.xml-TABLE_1-Gene; CGE-110-527-s002.xlsx-Лист1-Unnamed_1

Paper: PMC13631069
